Paper: PMC11703465
Gene lists read by software from the paper's tables and supplementary files (Rummagene). Names were converted to human gene symbols, whatever the organism studied; row order is not kept.

Column: IRNF_47_2443032.nxml-Table_2-Genes
Genes (29): ADNP, CCDC88A, DACH1, GATAD2B, HMGA1, HMGB2, HMGB3, HOPX, IRF9, LTF, MAX, MELTF, MIER1, NFIX, NR2F2, NR2F6, PBRM1, PBX1, PHB1, RFX1, SP110, STAT1, TEAD1, TERF2, ZEB1, ZEB2, ZFP91, ZNF24, ZNF512
